Paper: PMC11887236 (part 2 of 2)
Source: Rummagene, which extracts columns of genes from supplementary tables. Genes are given as human symbols even where the study used another organism, and not in the table's order.

Column: 12967_2025_6297_MOESM1_ESM.xlsx-Sheet1-Unnamed_11
Genes (2082): ABCA2, ABCA7, ABCF3, ABHD14B, ABHD8, ABL1, ACAA1, ACADS, ACADVL, ACAP3, ACBD4, ACIN1, ACLY, ACSF2, ACSF3, ACTN4, ACTR1B, ACTR3, ADA, ADAM10, ADAM15, ADARB1, ADCK5, ADCY3, ADCY6, ADIPOR1, ADISSP, ADRA2C, ADRM1, AEBP2, AEN, AFAP1, AFDN, AGAP1, AGAP3, AGAP6, AGBL5, AGFG2, AGPAT1, AGPAT2, AGPS, AGRN, AHCYL1, AHNAK, AHSA1, AIFM1, AIFM2, AJUBA, AK4, AKAP1, AKAP12, AKAP8, AKAP8L, AKIP1, AKT1, AKT1S1, AKT2, ALCAM, ALDH16A1, ALDH2, ALDH3B1, ALDOA, ALKBH2, ALKBH7, ALPI, ALYREF, AMBRA1, AMDHD2, AMPD2, ANAPC2, ANAPC7, ANKHD1-EIF4EBP3, ANKRD11, ANKRD40, ANKRD52, ANKRD9, ANKS6, ANP32B, ANTKMT, ANXA11, ANXA6, AOPEP, AP1B1, AP1S1, AP2A1, AP2M1, AP3D1, AP5Z1, APEH, APEX1, APLP1, APOL2, AQP3, ARAF, ARAP1, ARF3, ARFGAP1, ARFRP1, ARGLU1, ARHGAP17, ARHGDIA, ARHGEF1, ARHGEF2, ARID1A, ARIH1, ARIH2, ARL2, ARL4D, ARL5A, ARL8A, ARMC10, ARMC6, ARMCX3, ARMCX6, ARNT, ARPC1B, ARPC5, ARPC5L, ARPIN-AP3S2, ARRB1, ARRB2, ARRDC1, ASCC2, ASH1L, ASH2L, ASIC1, ASL, ASMTL, ASPH, ASPSCR1, ASRGL1, ASXL1, ATAD3A, ATAD3B, ATF4, ATF5, ATG101, ATG9A, ATN1, ATP13A1, ATP2A2, ATP5IF1, ATRAID, ATXN2L, ATXN7L3, AURKAIP1, AVEN, AVPI1, AXIN1, B3GALT6, B3GAT3, B3GNT9, B4GALNT4, B4GALT2, B4GALT7, B4GAT1, BABAM1, BAD, BAG1, BAG3, BAG6, BAHD1, BAK1, BAP1, BAX, BAZ1B, BBC3, BCAM, BCAR1, BCAT2, BCKDHA, BCL2L2-PABPN1, BCL3, BCL7B, BCL9L, BEX1, BHLHE40, BIN1, BLOC1S4, BMP1, BMP2, BMP6, BNIP2, BOK, BORCS6, BPNT2, BRAT1, BRD2, BRD4, BRD9, BRMS1, BRPF1, BRWD3, BSG, BTBD1, BTF3, BTG1, BYSL, C11orf68, C11orf86, C19orf33, C1QTNF6, C1R, C1RL, C1orf122, C1orf35, C5AR2, C6orf136, C6orf47, C8orf82, C9orf40, CA9, CAAP1, CACNB3, CACUL1, CALM3, CAMLG, CANT1, CAPG, CAPN1, CAPN10, CAPN2, CAPNS1, CAPZB, CARD10, CARHSP1, CARM1, CARS2, CASC3, CASP14, CAVIN1, CAVIN3, CBFB, CBLL1, CBS, CBX2, CBX6, CBX8, CC2D1A, CC2D1B, CCDC106, CCDC107, CCDC137, CCDC22, CCDC28B, CCDC51, CCDC71L, CCDC85B, CCDC9, CCDC97, CCHCR1, CCM2, CCN5, CCND3, CCNF, CCNG2, CCNI, CCNK, CCNL2, CCNY, CCS, CCT3, CD151, CD2BP2, CD320, CD68, CD99, CD99L2, CDC16, CDC34, CDC42EP1, CDC42EP4, CDC73, CDCA4, CDH24, CDIPT, CDK10, CDK16, CDK5RAP3, CDK9, CDKN1B, CDKN1C, CDKN2A, CDR2, CDT1, CDV3, CDYL, CEBPB, CELF1, CENPB, CENPT, CENPX, CEP170B, CERCAM, CERS2, CES2, CFAP298, CFD, CFL1, CHAF1A, CHCHD6, CHD2, CHD3, CHD4, CHERP, CHID1, CHLSN, CHMP1A, CHMP4B, CHMP7, CHPF, CHPF2, CHST12, CHST13, CHTF18, CHTOP, CIAO3, CIB1, CIRBP, CITED2, CITED4, CIZ1, CKAP4, CKB, CLASRP, CLCN7, CLINT1, CLK2, CLK3, CLMB, CLN6, CLPB, CLPTM1, CLU, CLUH, CMAS, CMBL, CMIP, CNNM3, CNOT11, CNOT12, CNOT3, CNOT6, CNP, CNPY2, CNPY4, CNTROB, COG4, COL15A1, COL4A5, COL5A1, COL5A2, COL7A1, COL9A3, COLGALT1, COMMD5, COPA, COPE, COPRS, COPS6, COQ4, COQ8B, COQ9, CORO1B, COTL1, CPNE7, CPSF1, CPSF4, CPSF6, CPSF7, CPTP, CRACD, CREB3, CREBL2, CREBZF, CRELD2, CRIM1, CRIP1, CRIP2, CRK, CRTAP, CRTC2, CRTC3, CSK, CSNK1D, CSNK1E, CSNK1G2, CSRP1, CSTF2T, CTBP1, CTCF, CTDNEP1, CTDSP1, CTDSP2, CTSD, CTSF, CTSZ, CTXN1, CUEDC1, CUEDC2, CUL7, CXCL16, CXXC1, CYB5R3, CYBA, CYC1, CYREN, DACT2, DAP, DAPK3, DAZAP1, DBNL, DCAF1, DCAF8, DCTN1, DCTN2, DCTN3, DCXR, DDIT4, DDR1, DDRGK1, DDX11, DDX41, DDX42, DEAF1, DECR2, DENND1A, DENND5A, DEXI, DGAT1, DGCR2, DGCR6, DGCR6L, DGKZ, DHODH, DHRS3, DHRS4, DHX16, DHX34, DHX36, DHX37, DHX38, DIABLO, DIAPH1, DLG5, DMAP1, DMPK, DNAAF2, DNAAF5, DNAJA3, DNAJB1, DNAJB12, DNAJB2, DNAJC4, DNASE1L1, DNASE2, DNM2, DNMT1, DNMT3A, DNPH1, DNTTIP1, DOLK, DPH1, DR1, DRAP1, DROSHA, DSP, DTNBP1, DUS1L, DUS3L, DUSP1, DUSP12, DUSP9, DVL1, DVL2, DVL3, DYNC2I2, E2F1, E2F4, E4F1, EBPL, ECE1, ECEL1, ECI1, EDF1, EED, EEF1A2, EEF1D, EEF2, EEFSEC, EFNA3, EGFL7, EGLN2, EGLN3, EHD1, EHD2, EHD4, EHMT1, EHMT2, EID1, EID2, EIF2AK1, EIF2B2, EIF2B4, EIF3C, EIF3G, EIF4B, EIF4G1, EIF4G3, EIF4H, ELL2, ELOA, EMC10, EMC4, EMC7, EMC8, EML2, EML3, ENAH, ENDOG, ENKD1, ENO3, ENSA, ENTR1, ENTREP3, EPAS1, EPHA2, EPHB4, EPN1, EPS15L1, EPS8L2, ERBB2, ERF, ERI3, ERLIN1, ERMP1, ERO1A, ERP29, ESRP2, ESRRA, ESS2, ESYT2, ETFB, EVA1B, EVA1C, EVL, EXOC7, EXOSC3, EXOSC4, FADD, FADS1, FADS2, FAM120A, FAM120C, FAM168B, FAM174A, FAM174C, FAM199X, FAM20C, FAM219B, FAM241A, FAM3A, FAM3C, FAM43A, FAM50A, FAM89B, FANCE, FANCG, FARP1, FARSA, FASN, FASTK, FBL, FBLN1, FBN2, FBRS, FBXL16, FBXL19, FBXL3, FBXL6, FBXO2, FBXO31, FBXO46, FBXO7, FBXW4, FBXW5, FDX2, FDXR, FERMT2, FGFR2, FGFRL1, FHIP1B, FHL3, FKBP10, FKBP4, FKBP5, FLII, FLNA, FLNB, FLOT1, FLOT2, FLYWCH2, FMR1, FN3K, FN3KRP, FNTA, FOXK2, FOXL2, FOXO4, FPGS, FRA10AC1, FRAT2, FSCN1, FTSJ3, FUBP3, FUOM, FURIN, FUS, FXR2, FZR1, G6PC3, G6PD, GAA, GABARAPL1, GADD45B, GADD45GIP1, GALK1, GALNT2, GALNT6, GALNT7, GAMT, GAR1, GAS1, GAS2L1, GATA2, GATAD1, GATAD2A, GCHFR, GCLC, GCN1, GDI1, GET3, GFER, GFUS, GGA1, GGA2, GHDC, GIGYF1, GIPC1, GIT1, GJD3, GLE1, GLG1, GLIS2, GLRX5, GLUD1, GLYR1, GMCL1, GMPPA, GMPPB, GNAI1, GNAI2, GNAS, GNB1, GNB2, GNB5, GNG11, GNL1, GOLGA8O, GOLIM4, GOLM1, GOLPH3, GORASP2, GPANK1, GPAT4, GPATCH3, GPATCH8, GPC1, GPKOW, GPN2, GPR108, GPR153, GPR37, GPSM2, GPT2, GRAMD1A, GRAMD4, GRB2, GRHPR, GRIPAP1, GRK2, GRK6, GRN, GRWD1, GSDME, GSE1, GSK3A, GSK3B, GSN, GSPT1, GSTZ1, GTF2E2, GTF2F1, GTF2H4, GTF2IRD1, GTF3C1, GTF3C4, GTF3C5, GTPBP1, GTPBP2, GTPBP3, GTPBP6, GUSB, GYS1, H1-0, H1-10, H2AJ, H2AX, H2AZ2, HACL2, HAGH, HAGHL, HAPSTR1, HARS1, HAUS5, HCFC1, HCFC1R1, HDAC1, HDAC5, HDAC6, HDAC7, HDDC3, HDGF, HDGFL3, HDHD5, HDLBP, HEBP1, HEBP2, HECTD3, HEMK1, HES4, HES7, HEXIM1, HGH1, HGS, HINT2, HK1, HK2, HLA-A, HLA-C, HLA-E, HM13, HMG20B, HMGA1, HMGXB3, HMOX2, HNRNPA0, HNRNPA1, HNRNPA2B1, HNRNPAB, HNRNPC, HNRNPD, HNRNPL, HNRNPM, HNRNPR, HNRNPUL1, HNRNPUL2, HOMER3, HOOK2, HOXC11, HPDL, HPS6, HRAS, HS2ST1, HSCB, HSD17B10, HSD17B8, HSP90B1, HSPA1A, HSPB7, HSPBP1, HSPH1, HUWE1, HYAL2, HYOU1, ICAM5, ID1, IDH2, IDH3B, IER2, IER5, IER5L, IFI27L1, IFI27L2, IFI6, IFRD2, IGF1R, IGF2BP2, IGFBP4, IGHMBP2, IGSF8, IL17RC, IL4R, ILF3, ILK, ILRUN, IMP4, IMPA2, INCENP, INF2, ING1, INHA, INHBE, INO80B, INO80C, INPP5J, INPPL1, INTS1, INTS11, INTS3, IPO4, IPO8, IRAK1, IRF2BP1, IRF2BP2, IRF2BPL, IRF3, IRX3, ISG15, ISG20, ISOC2, ITGA3, ITGA5, ITGB5, ITM2B, ITM2C, ITPR3, ITPRID2, ITPRIP, ITPRIPL2, JAG2, JARID2, JDP2, JOSD1, JOSD2, JPT2, JUNB, JUND, JUP, KANK2, KAT2A, KAT5, KAT8, KATNB1, KAZALD1, KCNAB2, KCNQ1, KCTD10, KCTD15, KDELR1, KDM1A, KDM2A, KDM3B, KDM4A, KDM5C, KEAP1, KHDRBS1, KHNYN, KHSRP, KIAA0930, KIF1C, KIF22, KIF3B, KIFBP, KIFC1, KIFC2, KIFC3, KLC1, KLC2, KLC4, KLF13, KLF16, KLF5, KLHDC4, KLHL21, KMT5C, KPNA4, KRI1, KRT10, KRT7, KRT8, KXD1, L1CAM, LAGE3, LAMA5, LAMB1, LAMB2, LAMP1, LAPTM4B, LARP1, LARP6, LARS2, LASP1, LBHD1, LDB1, LDLR, LDOC1, LEMD2, LENG8, LGALS3BP, LGR4, LHPP, LIG1, LIMK1, LMAN2, LMAN2L, LMF2, LMNA, LONP1, LOXL2, LRFN4, LRP10, LRP11, LRP5, LRP8, LRPAP1, LRRC26, LRRC45, LRRC47, LRRC59, LRRC8A, LSM14A, LSM4, LSM7, LTBP3, LTBR, LTO1, LUC7L, LY6E, LY6K, LYSMD1, LZTS2, MACROD1, MACROH2A1, MAD1L1, MAF1, MAFG, MAGEF1, MAN1A1, MAN1B1, MAN2B1, MAN2C1, MANBAL, MANF, MAOB, MAP2K1, MAP2K2, MAP2K5, MAP2K7, MAP3K10, MAP3K11, MAP4K5, MAP7, MAP7D1, MAPK3, MAPK9, MAPKAP1, MAPKAPK3, MARCKSL1, MARK2, MARK3, MARK4, MARVELD1, MATK, MAU2, MAZ, MB, MBD1, MBD2, MBD3, MBD6, MBOAT7, MCAT, MCF2L, MCM2, MCM5, MCM7, MCM8, MCRIP2, MDC1, MDFIC, MEA1, MECP2, MED11, MED15, MED17, MED25, MED29, MED4, MEF2D, MELTF, MEN1, MESP1, METRN, METRNL, METTL13, METTL21A, METTL26, METTL9, MFN2, MFSD12, MGAT1, MGMT, MIDN, MIGA2, MIIP, MINK1, MIS18A, MISP, MKNK2, MKRN1, MLEC, MLF2, MLLT1, MOGS, MON1B, MORC2, MORF4L1, MOV10, MPDU1, MPHOSPH8, MPND, MPRIP, MPST, MPZL1, MRC2, MRFAP1, MRGBP, MRI1, MRM3, MRPL2, MRPL23, MRPL24, MRPL28, MRPL37, MRPL4, MRPL41, MRPL46, MRPL49, MRPL9, MRPS26, MRPS34, MSI2, MSLN, MSRB2, MTA1, MTA2, MTARC1, MTCH1, MTDH, MTG2, MTHFSD, MTSS2, MUS81, MUTYH, MVB12A, MVD, MVP, MXD3, MXD4, MXRA7, MYBBP1A, MYC, MYDGF, MYG1, MYL6B, MYO10, MYO1C, MYPN, MZT2A, MZT2B, NAB2, NACC1, NACC2, NADK, NAGK, NAGLU, NAIF1, NANS, NAPRT, NARS2, NAT14, NAT9, NBPF1, NBR1, NCAPH2, NCCRP1, NCKAP1, NCKAP5L, NCKIPSD, NCLN, NCOR2, NDFIP2, NDOR1, NDUFA8, NDUFB7, NDUFS6, NDUFV1, NECAB3, NECTIN2, NEK9, NELFA, NELFB, NELFCD, NELFE, NENF, NETO2, NEURL4, NFATC2IP, NFE2L1, NFIC, NFKB2, NFKBIB, NFS1, NHERF1, NHSL3, NIBAN2, NIPSNAP1, NISCH, NKD2, NKIRAS2, NLE1, NLGN2, NME3, NME4, NMRAL1, NOA1, NOC2L, NOC4L, NOL3, NOL7, NOM1, NOMO1, NOMO3, NOP14, NOP2, NOP9, NOTCH2, NPDC1, NPEPPS, NPLOC4, NPNT, NPR1, NPTX1, NR1H2, NR1H3, NR2F1, NR2F6, NR4A1, NRARP, NRBP2, NRDC, NSD2, NSFL1C, NSMCE3, NSMF, NSUN2, NSUN5, NT5C, NT5DC2, NTHL1, NTMT1, NUBP1, NUCB1, NUCKS1, NUCLEOLIN, NUDC, NUDT1, NUDT14, NUDT4, NUDT8, NUDT9, NUMBL, NUP153, NUPR1, NUS1, NXPH4, OBSL1, OCIAD2, ODC1, OGA, OGFOD2, OGFOD3, OGFR, OGG1, OPLAH, ORMDL3, OSBP, OSBP2, OSBPL5, OTUB1, OTUD5, OTULIN, OXLD1, P2RX5, P3H1, P3H2, P3H4, P4HA3, P4HB, P4HTM, PABPC4, PACS1, PACSIN2, PACSIN3, PAF1, PAFAH1B1, PAIP1, PAK4, PALM, PANK2, PAPOLA, PAQR4, PARP1, PARP10, PAWR, PAXX, PBX2, PBXIP1, PC, PCBP1, PCED1A, PCF11, PCGF6, PCOLCE, PCSK1, PCSK7, PCSK9, PDCD11, PDCD4, PDE2A, PDE3A, PDF, PDIA5, PDLIM2, PDLIM7, PDXDC1, PELP1, PEX10, PEX16, PEX26, PEX5, PFAS, PFDN6, PFKL, PFKM, PFKP, PGAM5, PGD, PGGHG, PGRMC2, PHC2, PHF1, PHF19, PHF21A, PHF23, PHGDH, PHKA1, PHLDA3, PHRF1, PHYHIP, PI4KB, PICALM, PICK1, PIGQ, PIK3R2, PIM3, PIN1, PINK1, PIP4P1, PIP5K1A, PITHD1, PITPNA, PITPNM1, PITX1, PKDCC, PKIG, PKMYT1, PKN1, PKN3, PKP3, PKP4, PLCB3, PLCD3, PLCG1, PLD3, PLEC, PLEKHA3, PLEKHG3, PLEKHH3, PLEKHJ1, PLEKHM2, PLIN3, PLK1, PLOD3, PLXNB2, PLXND1, PMEPA1, PMM1, PMPCA, PNKD, PNKP, PNPLA2, PNPLA6, PODXL, PODXL2, POGK, POLA2, POLD1, POLD2, POLD4, POLE, POLG, POLL, POLR1A, POLR1G, POLR2A, POLR3D, POLR3E, POLR3GL, POLR3H, POLRMT, POP7, POR, PPAN-P2RY11, PPIL2, PPL, PPM1F, PPM1G, PPP1CA, PPP1CC, PPP1R10, PPP1R11, PPP1R12C, PPP1R13L, PPP1R14B, PPP1R15A, PPP1R16A, PPP1R18, PPP1R35, PPP1R37, PPP1R7, PPP1R9B, PPP2CB, PPP2R5A, PPP4C, PPP5C, PPP6R1, PPRC1, PQBP1, PRCC, PREB, PRKAR1B, PRKCSH, PRMT1, PRMT2, PRMT6, PRNP, PROSER2, PRPF19, PRPF31, PRPF6, PRR13, PRR14, PRRC2A, PRRC2C, PRSS21, PSMB6, PSMC3, PSMC3IP, PSMC5, PSMD2, PSMD3, PSME3, PSMG1, PSMG4, PTBP1, PTDSS2, PTEN, PTGES2, PTGFRN, PTGS1, PTOV1, PTPA, PTPN11, PTPN12, PTPN18, PTPRF, PTPRS, PTRH1, PUF60, PUM1, PUS1, PVR, PVRIG, PWP2, PWWP2B, PWWP3A, PXDC1, PXDN, PXN, PYCR1, PYCR2, PYCR3, PYGO2, PYM1, QARS1, QDPR, QKI, QPRT, QSOX1, QSOX2, QTRT1, R3HCC1, R3HDM2, R3HDM4, RAB11B, RAB11FIP1, RAB12, RAB17, RAB1B, RAB20, RAB21, RAB22A, RAB24, RAB26, RAB29, RAB2A, RAB35, RAB40C, RAB5A, RAB5C, RABL6, RAD23A, RAD23B, RAD51, RAF1, RAI1, RALBP1, RALY, RANBP1, RANBP3, RANGAP1, RAP1A, RAP1GAP2, RARA, RARG, RAVER1, RBBP6, RBCK1, RBFA, RBM10, RBM12, RBM38, RBM42, RBM6, RBMX2, RCC1, RCC2, RCCD1, RCN3, RDH10, RECQL4, RELA, REPIN1, RETREG2, RETSAT, REX1BD, REXO4, RFX5, RFXANK, RGL2, RHBDD3, RHEB, RHOB, RHOBTB2, RHOBTB3, RHOD, RHOQ, RHOT1, RHOT2, RHPN1, RILP, RILPL1, RILPL2, RIN1, RING1, RIPK2, RIPOR1, RMI2, RMND5A, RMND5B, RNASEH2C, RNASET2, RNF10, RNF121, RNF149, RNF166, RNF220, RNF25, RNF26, RNF31, RNF44, RNF5, RNF8, RNH1, ROR2, RPA1, RPL36, RPP25, RPS19, RPS6KA4, RPS6KB2, RPS8, RPS9, RPTOR, RPUSD1, RPUSD3, RRBP1, RRP1, RRP12, RRP7A, RRS1, RTCB, RTF1, RTL6, RTL8C, RUFY1, RUMY2, RUSC1, RUSC2, RUSF1, RUVBL2, RXRA, RXRB, SAC3D1, SACK1A, SACK1H, SAFB, SAFB2, SAMD11, SAP30BP, SAP30L, SARS2, SART1, SART3, SAV1, SBF1, SBNO2, SCAF1, SCAF11, SCAMP3, SCAP, SCARA3, SCLY, SCRIB, SCRN2, SCYL1, SDC1, SDF2L1, SDF4, SDHA, SDHAF1, SDR39U1, SDSL, SEC14L1, SEC61A1, SEC63, SELENBP1, SELENOH, SENP3, SENP6, SEPHS1, SEPTIN8, SEPTIN9, SERP1, SERPINH1, SETD6, SETD7, SEZ6L2, SF1, SF3A1, SF3A2, SF3B2, SF3B4, SFN, SFSWAP, SGPP1, SGSM3, SGTA, SH2B1, SH3BP5, SH3BP5L, SH3GLB2, SH3KBP1, SH3PXD2A, SHARPIN, SHC1, SHFL, SHKBP1, SHMT2, SIGIRR, SIGMAR1, SIK1, SIL1, SIN3A, SIPA1, SIRT1, SIRT6, SIX2, SIX5, SKIC2, SLBP, SLC10A3, SLC12A4, SLC12A7, SLC16A3, SLC1A5, SLC25A1, SLC25A11, SLC25A23, SLC25A25, SLC25A28, SLC25A6, SLC29A2, SLC2A11, SLC2A4RG, SLC30A5, SLC33A2, SLC35A2, SLC35E2B, SLC35H1, SLC39A1, SLC39A13, SLC39A7, SLC3A2, SLC41A3, SLC43A2, SLC44A2, SLC4A2, SLC66A2, SLC6A6, SLC6A8, SLC6A9, SLC71A2, SLC75A1, SLC7A5, SLX1A, SLX9, SMAD2, SMARCA2, SMARCA4, SMARCC1, SMARCC2, SMARCD1, SMCO4, SMDT1, SMOC1, SMOX, SNAP29, SNAPC3, SNCG, SND1, SNF8, SNN, SNRNP25, SNRNP35, SNRNP70, SNRPB, SNTB1, SNX1, SNX17, SNX3, SOCS3, SON, SORBS3, SOX12, SOX4, SPAG16, SPAG7, SPATS2, SPC24, SPG7, SPIN2B, SPINDOC, SPIRE2, SPNS1, SPOUT1, SPRYD3, SPSB2, SPSB3, SPTBN2, SQSTM1, SRD5A1, SREBF1, SREBF2, SRF, SRPRA, SRRM1, SRRM2, SRRT, SRSF4, SRSF9, SRXN1, SSBP3, SSBP4, SSH3, SSNA1, ST14, ST3GAL4, STARD3, STARD7, STAT5B, STAT6, STAU1, STC2, STEAP3, STK11IP, STK24, STK25, STK32C, STRAP, STRBP, STRN4, STUB1, STX10, STX16, STX4, STX5, STX6, STXBP1, STXBP2, SUGP2, SUMF2, SUN2, SUPT5H, SUPT6H, SURF1, SURF2, SUV39H1, SUZ12, SVIL, SYDE1, SYMPK, SYNCRIP, SYNPO, SYT12, SYVN1, SZRD1, TAB1, TAF10, TAF1C, TAF6, TAOK2, TAPBP, TARS2, TBC1D22A, TBC1D25, TBC1D9B, TBCD, TBL2, TCEA1, TCEA2, TCF25, TCF3, TCIRG1, TCOF1, TEAD2, TEAD3, TEAD4, TEDC2, TELO2, TENT5A, TERF2, TERF2IP, TEX19, TEX264, TFAP2A, TFAP4, TFCP2, TFE3, TGFB1, THAP11, THAP4, THEM6, THOC6, THOP1, THRA, THRAP3, THTPA, TIMELESS, TIMM13, TIMM29, TIMM44, TJAP1, TK1, TKFC, TKT, TLE5, TLN1, TM9SF1, TM9SF3, TMCO6, TMED1, TMED9, TMEM109, TMEM129, TMEM132A, TMEM141, TMEM158, TMEM160, TMEM164, TMEM184B, TMEM203, TMEM250, TMEM259, TMEM47, TMEM59, TMEM65, TMUB1, TMUB2, TNFAIP1, TNFRSF12A, TNFRSF1A, TNIP2, TNNT1, TNPO2, TNS2, TOB2, TOM1, TOMM20, TOMM40, TOMM70, TONSL, TOP1MT, TOP2B, TOR3A, TP53I11, TP53I13, TP53I3, TPBG, TPGS1, TPI1, TPRA1, TRADD, TRAF2, TRAF7, TRAPPC6A, TRIB3, TRIM11, TRIM25, TRIM26, TRIM27, TRIM28, TRIM41, TRIM47, TRIM56, TRIM65, TRIM8, TRIOBP, TRIP10, TRIP6, TRMT1, TRMT2A, TRMT6, TRMT61A, TRPC4AP, TRUB2, TSC22D3, TSC22D4, TSEN34, TSEN54, TSLIG3A, TSLIG3C, TSPAN17, TSPAN4, TSPYL1, TSPYL2, TSR2, TSR3, TSSC4, TTC19, TTC7A, TTLL12, TTYH3, TUBB4B, TUBG1, TUFM, TUSC1, TUT1, TWNK, TXLNA, TXNDC15, TXNDC5, TXNRD2, TYK2, TYMP, TYRO3, U2AF1, U2AF2, UBA1, UBA5, UBAC1, UBALD1, UBALD2, UBAP2L, UBE2D2, UBE2G1, UBE2H, UBE2I, UBE2J2, UBE2K, UBE2M, UBE2S, UBE4B, UBFD1, UBL4A, UBQLN1, UBQLN4, UBTD2, UBTF, UBXN11, UBXN6, UCK1, UCK2, UGDH, ULK1, ULK3, UNC45A, UNC50, UNC93B1, UNKL, UPF1, UPF2, UPF3A, UPP1, UQCC3, UQCC4, URGCP, URM1, USB1, USF1, USF2, USH1C, USP21, USP48, USP5, USP9X, UST, UTP18, UTP3, VAMP2, VAPA, VARS1, VARS2, VASN, VASP, VAT1, VAV2, VCL, VEGFA, VEGFB, VGLL4, VHL, VIM, VPS18, VPS4A, VPS51, VPS72, VTI1B, WAC, WASF2, WBP1, WBP11, WBP2, WDR1, WDR13, WDR18, WDR33, WDR4, WDR41, WDR46, WDR5, WDR6, WDR74, WEE1, WHR1, WIPF1, WIZ, WLS, WNT10B, WRAP53, WRNIP1, WSB2, WWC1, WWOX, XAB2, XBP1, XPC, XPO1, XPO6, XPO7, XPOT, XRCC1, XRCC3, YAP1, YARS1, YBEY, YBX1, YBX3, YIF1A, YIPF2, YIPF3, YJU2, YKT6, YLPM1, YTHDC1, YTHDF1, YWHAB, YWHAH, YWHAQ, YY1, ZBED1, ZBTB12, ZBTB22, ZBTB4, ZBTB7A, ZBTB7B, ZBTB9, ZC3H13, ZC3H7B, ZDHHC16, ZDHHC24, ZFAND3, ZFP36L1, ZFP91, ZFPL1, ZFYVE19, ZFYVE27, ZGPAT, ZMAT2, ZMYND19, ZNF205, ZNF219, ZNF282, ZNF358, ZNF362, ZNF385A, ZNF428, ZNF444, ZNF48, ZNF503, ZNF511, ZNF512B, ZNF524, ZNF579, ZNF580, ZNF593, ZNF598, ZNF629, ZNF668, ZNF692, ZNF707, ZNF740, ZNF76, ZNF768, ZNF787, ZNHIT6, ZNRF1, ZSWIM8, ZSWIM9, ZYX

Column: 12967_2025_6297_MOESM2_ESM.xlsx-Table_S2-Unnamed_2
Genes (462): A2M, A2ML1, ABCA1, ABCA12, ABCA8, ABCC1, ABCC2, ABCF1, ACACA, ACSL4, ADAMDEC1, ADRB1, AGAP2, AGO1, AIM2, AK1, AKR1B1, ALOX12B, ALOX5, ALOX5AP, ANGPTL2, ANKRD22, APIP, APLNR, APOBEC3G, APOE, APOL1, AQP3, ARHGAP15, ARSB, ATG16L2, ATG5, ATG9B, ATP1B1, ATP5MC3, AURKA, AXL, B3GNT2, BAHCC1, BATF2, BAX, BCL6, BGN, BMAL1, BMPR2, BRAF, BST2, C1QA, C1RL, C3AR1, C4B, CAPNS1, CASP3, CASP4, CASP5, CASP8, CCDC69, CCDC7, CCL25, CCL4, CCL5, CCL8, CCR2, CCR4, CCR5, CCRL2, CD24, CD274, CD4, CD40, CD40LG, CD44, CD79B, CD86, CD8A, CDAN1, CDC73, CDCA3, CDH1, CDH3, CDK2, CDKN1A, CDKN1B, CEBPB, CELF3, CETP, CHAC1, CHD7, CHI3L1, CHRDL1, CHRNA3, CHRNB4, CHRNG, CLEC11A, CLEC2B, CLIC2, CMPK2, CMTM8, CNTFR, COL1A1, COL1A2, CORO1A, COX17, CP, CRABP2, CS, CSF1, CSF1R, CSNK1E, CST7, CSTA, CSTB, CTLA4, CTSV, CX3CL1, CXCL10, CXCL11, CXCL9, CXCR3, CYBB, CYP27A1, CYTL1, DAPK2, DDX60, DEFB1, DIABLO, DOCK10, DOK1, DPYSL4, DRAM1, DUSP6, DYNLL1, EBI3, EDNRA, EDNRB, EGFR, EGLN3, EI24, EIF2AK2, EIF2AK3, EIF4A2, ELAVL1, ELSPBP1, EMP3, ERAP1, ESRP1, EZH2, FAS, FASLG, FAU, FBP1, FBXO17, FBXO6, FBXW7, FCER1G, FCGR2A, FCGR2C, FCGR3A, FERMT1, FGD1, FGFRL1, FOXM1, FOXO3, FUT8, GABRA5, GAL, GATA3, GBP2, GBP4, GBP5, GCH1, GJA1, GLRA2, GNLY, GPAA1, GPI, GPR87, GPX2, GRIN3A, GRIPAP1, GSDMA, GSDMC, GSDMD, GSDME, GSPT1, GTF2H1, GZMA, HAMP, HAPLN3, HCK, HCLS1, HESX1, HEYL, HLA-B, HLA-DPB1, HLA-DQB1, HLA-DRB1, HMGCR, HMGCS1, HPDL, HSD11B1, HSPA13, HSPB8, ICAM1, IFI27, IFIH1, IFIT3, IFITM1, IFNG, IFNGR2, IGF2BP1, IGFBP1, IGSF9, IKBKG, IL15, IL18, IL18RAP, IL21R, IL27, IL27RA, IL2RB, INHA, IQCE, IRF2, IRF7, IRS2, IRX3, ISCU, ISG15, ISG20, ITK, JDP2, KCNA2, KIF20A, KIF5A, KIR2DL4, KIR3DL1, KIT, KLF9, KLRD1, KLRK1, KRT14, KRT17, KRT2, KRT73, LAMP3, LEF1, LGI3, LHB, LIF, LIG1, LPAR1, LTB, LTBR, LTF, LYZ, MAF, MAGEA6, MANEA, MAP1LC3A, MCL1, MET, MGST1, MLKL, MMP11, MMP3, MMP9, MOSMO, MT1G, MTCH2, MTO1, MYB, NAGK, NAMPT, NARS2, NCF1, NDRG1, NDUFA13, NDUFA9, NECTIN1, NFATC4, NLRC4, NLRP4, NLRP6, NLRP7, NME1, NMI, NOD2, NOP2, NOTCH3, NOX4, NR1H3, NSUN3, NSUN6, NTF4, NTN1, NTN4, NYNRIN, OAS1, OCA2, OSBPL10, P2RY14, PAEP, PAPSS2, PARP1, PARVA, PATL2, PDCD1, PDE4B, PDGFRA, PDGFRB, PDIA3, PFKFB3, PGLYRP4, PHF11, PIK3CD, PIK3R2, PITX1, PKP1, PLA2G1B, PLA2G2A, PLA2G2D, PLA2G4E, PLA2G5, PLAAT4, PLAUR, PLK1, PML, POLE4, POLR2A, PPARGC1A, PPIC, PPP3CA, PRF1, PROKR1, PROM2, PROX1, PRRX1, PRSS8, PSEN2, PSMB8, PSMB9, PSME1, PTGDS, PTGS2, PTK6, PWP2, PYCARD, RAB24, RAC1, RAC2, RAC3, RARRES2, RB1, RBM43, RBP2, REC8, RFX6, RIGI, RIPK3, RNF114, RPF1, RPP25, RSAD2, RSRP1, RTN1, RTP4, RXRG, S100A1, S100A12, S100A4, S100A8, SAMD9L, SCG2, SCYL1, SDC3, SELL, SEMA3B, SEMA4A, SEMA4D, SEMA6A, SENP6, SERPINA3, SERPINE2, SFN, SH3GL3, SHH, SIRPG, SLA2, SLC1A4, SLC25A3, SLC26A2, SLC32A1, SLC7A5, SLPI, SNAPC5, SNTB1, SOD2, SORL1, SOX10, SPP1, SPRR1A, SPRR2F, SRGN, ST14, ST3GAL5, STAT1, STK32C, SULF1, SUSD2, TARDBP, TBX21, TERT, TF, TFAP2A, TFAP2C, TGFB3, TGM3, THBS2, TIMP1, TLR1, TLR2, TLR3, TLR4, TLR8, TMEM158, TMSB4X, TNF, TNFAIP2, TNFRSF1B, TNFRSF21, TNFSF10, TNFSF13B, TNFSF14, TOP1, TP53, TP63, TRDMT1, TRIB2, TRIM14, TRIM22, TRIM29, TRIM34, TROAP, TRPM8, TUBB3, TUBE1, TXN, TYR, UBE2L6, USP22, USP3, VPS13D, WARS1, WIPF1, YBX1, YWHAZ, ZBED2, ZBP1, ZEB1, ZNF703, ZNF780A
